Paper: PMC7695578
Source: Rummagene, which extracts columns of genes from supplementary tables. Genes are given as human symbols even where the study used another organism, and not in the table's order.

Column: main.nxml--Symbol; main.nxml--Symbol_1
Caption: and IL15 manifested significantly positively correlation with ACE2 in SARS-Cov groups (Fig. 4 A, **Table 2**)  Results of Correlation analysis between ACE2 and JAK-STAT pathway in SARS-Cov infected HAEsIL15IL29IL6IL23AIL7IL12AIL28BIL28AIFNA16IFNA10IFNEIFNA6IFNB1IFNA5IFNA21IFNA4JAK2JAK3JAK1TYK2STAT1STAT2STAT3STAT4STAT5ASTAT5BSTAT6
Genes (27): IFNA10 IFNA16 IFNA21 IFNA4 IFNA5 IFNA6 IFNB1 IFNE IFNL1 IFNL2 IFNL3 IL12A IL15 IL23A IL6 IL7 JAK1 JAK2 JAK3 STAT1 STAT2 STAT3 STAT4 STAT5A STAT5B STAT6 TYK2
